Source: Rummagene, which extracts columns of genes from supplementary tables. Genes are given as human symbols even where the study used another organism, and not in the table's order.

Genes (31): BAX, BBC3, BCL2, BCL2L1, BCL2L11, BRCA1, CCL2, CDKN1A, CXCL1, DDB2, DUSP6, FBXO32, FOXO1, FOXO3, GADD45A, IGFBP7, IL6, MCL1, PMAIP1, RB1, RELA, SERPINE1, SESN1, SESN2, SFN, SMAD2, SMAD3, SMAD4, TGFB1, TP53INP1, XPO1
Column: 40478_2026_2461_MOESM4_ESM.xlsx-key_pathways-Gene

Genes (6): CCND1, DUSP4, DUSP6, EPHA2, SPRY2, SPRY4
Column: 40478_2026_2461_MOESM4_ESM.xlsx-MPAS_Wagle-Gene

Genes (29): CCL2, CCL3, CCL5, CXCL1, CXCL5, CXCL8, HMGB1, ICAM1, IGFBP3, IGFBP7, IL15, IL1A, IL1B, IL6, IL7, MMP1, MMP13, MMP2, MMP3, MMP7, MMP8, MMP9, PTGS2, TGFB1, TGFB3, TIMP1, TIMP2, TNF, VCAM1
Column: 40478_2026_2461_MOESM4_ESM.xlsx-SASP_Coppe-Gene

Paper: PMC13689195
